Paper: PMC12659089
Source: Rummagene, which extracts columns of genes from supplementary tables. Genes are given as human symbols even where the study used another organism, and not in the table's order.

Column: 12983_2025_590_MOESM2_ESM.docx-2-Table_S4_Primers_used_to_assess_polymorphism_in_meerkat_TAAR_loci_1_to_9_by_Sanger_sequencing
Genes (6): TAAR6 TAAR1 TAAR2 TAAR9 TAAR5 TAAR8
